Paper: PMC7462276
Gene lists read by software from the paper's tables and supplementary files (Rummagene). Names were converted to human gene symbols, whatever the organism studied; row order is not kept.

Column: vdaa087_suppl_supplementary_table_9.docx-0-Gene
Caption: Click here for additional data file
Genes (74): ASTL, LOXL2, CXCL2, NPAS2, IL1B, IGFBP7, TCHH, C5AR1, LAMB2, PTGER4, EPAS1, HELB, MTSS2, KLF4, ZNF331, PTPRG, SLC1A1, NFKBIA, FOSB, TNFAIP3, ZFAND5, TRIB1, DUSP10, MRTFB, LEF1, NFKB1, HBEGF, CX3CL1, ATF3, CD83, NID1, FNIP2, PLEKHA4, KLF6, IL1A, MT1M, EREG, WLS, GPR183, COL4A1, CCNL1, GARIN4, KDM6B, DUSP1, STX11, FOS, CXCL3, TAMALIN, LSMEM1, HSPG2, CCL20, BGN, NR4A2, CSRNP1, ECE1, CXCL8, NR4A1, LAMA4, DNAJA1, KYNU, ANGPT2, MYO1B, JUNB, PPP1R15A, PPP1R15B, DDR2, FNDC4, ABCC9, PAM, COL4A2, BCL2A1, TEX14, GDF11, DUSP2

Column: vdaa087_suppl_supplementary_table_8.docx-0-EnsembleID; vdaa087_suppl_supplementary_table_8.docx-0-Gene_symbol
Caption: Click here for additional data file
Genes (58): TRPM2, SNAP25, GPRIN3, SPTSSB, TMEM106A, VASH1, CD84, SLC17A9, CSRP2, TMC6, EHBP1L1, DOCK4, KCNK6, TBC1D2B, YBX2, FOXG1, SPINK2, MAML3, RAB39A, BMERB1, GGA2, DOK5, IL10RA, CNN3, PRLR, PLEKHO2, SH2B3, INPP5D, PJA1, ARAP1, DOCK2, KCNJ5, TLN2, SKA2, MLC1, LDHB, WDFY4, KCNQ3, DOCK8, LRRD1, PRSS23, C3, FMN1, SLC43A2, PLCB2, ADCY7, DENND3, SPARC, CIITA, CCDC137, ECI2, SUSD6, AKR1C3, LMOD1, KCNC3, NMB, LRRN3, NFATC1

Column: vdaa087_suppl_supplementary_table_5.docx-0-EnsembleID
Caption: Click here for additional data file
Genes (65): DOCK2, LIMS1, KCNK6, DOCK4, KCNQ3, ECI2, PLCB2, TLN2, PRSS23, PRAF2, PJA1, EHBP1L1, SLC43A2, MAML3, NFATC1, LMOD1, PLEKHO2, FMN1, INPP5D, LDHB, CSRP2, SPARC, SUSD6, CIITA, LRRD1, MLC1, TMC6, SLC17A9, VASH1, KCNC3, C3, TMEM106A, SKA2, WDFY4, GPRIN3, IL4I1, IL10RA, ADCY7, SNAP25, DOCK8, TRPM2, SH2B3, FOXG1, ARAP1, CCDC137, CD84, INAFM2, TBC1D2B, KCNJ5, PRR5-ARHGAP8, DOK5, SDCBP2, AKR1C3, DENND3, GGA2, CNN3, NMB, YBX2, LRRN3, BMERB1, ARHGAP8, SPTSSB, RAB39A, PRLR, SPINK2

Column: vdaa087_suppl_supplementary_table_5.docx-0-Gene_symbol
Caption: Click here for additional data file
Genes (64): YBX2, PRAF2, TRPM2, SPTSSB, SUSD6, LIMS1, ECI2, RAB39A, EHBP1L1, SPINK2, TMC6, CSRP2, CIITA, PLEKHO2, MLC1, CCDC137, FMN1, AKR1C3, DOCK2, SLC17A9, ARAP1, ADCY7, IL10RA, INPP5D, PRLR, PJA1, PLCB2, SPARC, NFATC1, DOCK4, ARHGAP8, GPRIN3, CNN3, LRRN3, KCNJ5, LDHB, BMERB1, TBC1D2B, KCNK6, LRRD1, WDFY4, MAML3, CD84, INAFM2, SNAP25, TLN2, DOCK8, SKA2, VASH1, IL4I1, KCNQ3, PRSS23, C3, FOXG1, SLC43A2, NMB, DOK5, SDCBP2, LMOD1, SH2B3, TMEM106A, KCNC3, DENND3, GGA2
